Source: Rummagene, which extracts columns of genes from supplementary tables. Genes are given as human symbols even where the study used another organism, and not in the table's order.

Genes (207): ABCA1, ABCC3, ABL1, ACACA, ACE, ADA, ADH1A, ADH7, ADK, ADORA1, AGT, AKR1B1, AKT1, ALK, ALOX15, ALOX5, ALOX5AP, ANPEP, APEX1, AR, ARF1, ARHGEF1, ATM, AURKA, BCL2, BCL2L1, BIRC5, BLM, BMPR1A, BRAF, BRD4, BTK, CALM1, CAMKK2, CASP3, CCKBR, CCL2, CCR5, CDC42, CDK1, CDK2, CDK4, CERS1, CETP, CFTR, CHEK1, CNR1, COX10, CPA1, CSF1R, CSNK1A1, CXCR1, CXCR2, CYP19A1, DNMT1, DRD2, EDNRA, EGFR, EHMT2, ELANE, ERBB2, ERN1, FAAH, FAS, FCGR1A, FFAR1, FGF2, FLT1, GALK1, GH1, GLS, GRIN2A, GRM1, GRM5, GSK3B, GSTP1, GUCY1A2, HAT1, HCAR2, HDAC1, HIF1A, HK1, HMGCR, HPGD, HPRT1, HSP90AB1, HSPA2, HTR1A, HTR1B, HTR4, IDH1, IDO1, IKBKB, IKBKE, IL2, IRAK1, ITK, JAK1, JAK2, JARID2, KDR, KIF11, KIT, LCK, LIMK1, LTA4H, MAP1LC3A, MAP2K1, MAP3K7, MAPK14, MAPK7, MAPK8, MDM2, MDM4, MET, MGLL, MMP13, MMP2, MT-CO1, MTOR, MYH2, NAMPT, NFKB1, NOTCH1, NPC1L1, NR1D1, NR1I3, NR3C1, NR5A1, NSMAF, NTRK1, PARP1, PCK1, PDE2A, PDE3A, PDE4A, PDGFRA, PDGFRB, PDK2, PFKFB2, PGR, PIK3CA, PIK3CB, PIK3CD, PIM1, PKM, PLCG1, PLK1, POLR2A, PPARA, PPARD, PPARG, PRKAA1, PRKCA, PRKCB, PRKDC, PSMD1, PTGS2, PTK2, PTK6, RAC1, RARB, RARG, RIPK1, ROCK1, RPS6KA1, RPS6KB1, RRM2, RXRA, S1PR1, SERPINE1, SHH, SIGMAR1, SIRT1, SLC16A1, SLC6A9, SMO, SRC, SSTR4, SYK, TACR1, TACR2, TACR3, TBXA2R, TEK, TERT, TLR4, TLR7, TNF, TNKS, TOP1, TOP2A, TRIO, TRPV4, TTK, TUBB, TYK2, TYMS, USP2, VDR, VEGFA, WEE1, WNT1, WNT5A, XDH, XIAP, XRCC1
Column: pone.0161415.s006.xlsx-s-kb3-dmem-o1-target; pone.0161415.s006.xlsx-s-kb3-ss1p-200-o1-target; pone.0161415.s006.xlsx-cs-nalm6-pbs-mipe3-o1-target; pone.0161415.s006.xlsx-cs-nalm6-ha22-mipe3-o1-target; pone.0161415.s006.xlsx-cs-nalm6-pbs-mipe3-o2-target; and 2 more
Caption: 20 ng/ml. The outcomes of these screens are included in a supporting information file (**S1 Table**)  Complete screening data.(XLSX)  Click here for additional data file

Paper: PMC4996465
